Paper: PMC9404693
Gene lists read by software from the paper's tables and supplementary files (Rummagene). Names were converted to human gene symbols, whatever the organism studied; row order is not kept.

Column: Data_Sheet_1.docx-0-Marker
Caption: were performed according to pathology requirements. Exact surgical techniques are described in detail in **Supplementary Material (Annex 1)**  Click here for additional data file
Genes (13): CD8A, CD19, NCAM1, CXCR5, IL3RA, FOXP3, CD69, CD14, CD38, PTGDR2, KLRB1, TBX21, CD4
